Gene lists read by software from the paper's tables and supplementary files (Rummagene). Names were converted to human gene symbols, whatever the organism studied; row order is not kept.

Genes (11): ANGPTL4, CCN1, CD72, CXCR5, IKZF1, KLHL6, NFATC1, NR4A3, SERPING1, SYK, TNFRSF14
Column: 41598_2023_Article_47080.nxml--Genetic_group; 41598_2023_Article_47080.nxml--Gene
Caption: An interaction analysis was performed (presented in Table **3**)  Effects of genotype and substance delivered in ovo, and their interaction on gene expression and methylation signatures in cecal tonsils of Ross and GP chickensGenotypeCD72CXCR5NFATC1SYKCYR61NR4A3SERPING1TNFRSF14IKZF1KLHL6ANGPTL4

Paper: PMC10645795
